Gene lists read by software from the paper's tables and supplementary files (Rummagene). Names were converted to human gene symbols, whatever the organism studied; row order is not kept.

Genes (152): SUMO2, ECE1, CYP26A1, NOTCH1, AKR1C4, MET, KLHL8, PPARA, ARNT2, KIT, CHGA, CAT, LIPE, ADIPOQ, ABCG1, ABCA1, INSR, RPS2, HIF3A, BHLHE40, MYBL2, MSL2, HBB, MPO, TH, ZBTB20, APOA2, GPI, CASP1, HK2, MPP3, ZNRD2, PRKAA1, MOCS3, PLAU, LIPG, APOC3, PDIA2, FTO, MAN2B1, APOB, ADM, PDXDC1, FABP1, IQGAP1, ENO1, NAA10, LEPR, NPAP1, BAX, SPTLC3, ABCA3, IGF2, COL1A1, ABCA12, HYOU1, MKRN3, RARA, PRPF40A, ANGPTL4, DAPK3, SLC2A4, PEA15, GCKR, RPL32, LDLR, RPS7, TST, ELOVL2, DR1, AGPAT2, CREBBP, PTX3, CDC42, APOC1, SNRNP70, KHSRP, EPAS1, PPP2CB, APOM, HIF1A, EPO, NOS2, GRB14, PNPLA5, FRMD5, LRPAP1, EP300, VEGFA, SAE1, UCP2, JMJD1C, NPY, GHRL, PSMB3, PON1, LPL, DCTN2, HMOX1, ABCG5, KAT5, ABCD1, HIF1AN, IL6ST, CA1, RPL28, AGTPBP1, SORT1, CSTB, ALDH1L1, PLTP, IPCEF1, PTPN11, APOE, GPX1, PCSK9, SPTBN1, GNA11, APOA5, PNPLA2, ABCA7, CD36, MT3, LIPC, ABCD2, NUDT2, LPA, MAGEL2, ABCA4, APOA1, SLC2A1, RETN, CTF1, IL6, CYGB, IL1A, LCT, IGFBP1, PINX1, APOA4, PLA2G6, BIRC5, EEF1A1, CAPN3, MTTP, PCSK1, PLOD3, ANGPTL3, LEP, TUBA4A, ABCG8, CETP
Column: 42003_2022_3089_MOESM3_ESM.xlsx-Supplementary_Data_7-Table_S7_List_of_84_hypoxia_and_69_lipid_genes_used_for_hypothesis_testing_and_their_genomic_positions
Caption: genome assembly (82-fold read depth coverage) with a total ungapped length of 2.22 Gb (3.**1**)  Supplemental Data 1–8

Genes (6): EP300, GRB14, FTO, SUMO2, ABCA12, ZBTB20
Column: 42003_2022_Article_3089.nxml--Gene
Caption: on the genes containing WedARs with the strongest acceleration signals (i.e., genome-wide-significance FDR < 0.**1**)  Candidate genomic elements under selection (FDR < 0.1) in hypoxia signaling and lipid metabolism genesHypoxia signalingSUMO2EP300Lipid metabolismZBTB20ZBTB20*FTOGRB14ABCA12

Paper: PMC8854659
